Gene lists read by software from the paper's tables and supplementary files (Rummagene). Names were converted to human gene symbols, whatever the organism studied; row order is not kept.

Genes (47): ANTXR2, ARAF, AURKA, BIRC5, BUB1B, C3, CCNA2, CCNB1, CDC20, CHEK1, COL12A1, COL1A1, COL5A2, COL6A3, CPEB4, DCN, DKK1, F3, FOSL1, FST, H3C15, HGF, HMMR, INHBA, JUN, KIF23, LUM, MARCKS, MYO10, NCAM1, PDCD1LG2, PDGFRB, PLK1, RRM2, SERPINB2, SERPINE1, SLC38A2, SMURF2, THBS2, TIMP3, TK1, TNFAIP3, TOP2A, TTK, UBE2C, UBE2S, UPP1
Column: 12014_2020_9279_MOESM1_ESM.xls-P4N24_vs_P4N48-Gene_name
Caption: technology for long-term storage of cells by cooling the cells to cryogenic temperatures (− **1**)  Additional file 1: Table S1. The raw data of pathways and differentially expressed proteins enriched in KEGG database among the eight groups

Genes (17): ARAP3, C3, CALML5, CLU, F3, FHL1, HSPA1B, ITGA6, LAMA4, MCL1, MGLL, NFYA, PDCD1LG2, PLAU, PTGS2, TPM1, TPM2
Column: 12014_2020_9279_MOESM1_ESM.xls-P4N24_vs_P4C24-Gene_name

Genes (55): ABCA1, ALDH1A1, ALDH1A3, ANTXR2, APOB, APP, ARAF, C3, CCN2, CCNA2, CCNB1, CCND1, CDC20, CKS1B, COL11A1, COL12A1, CXCL1, CYLD, DHFR, DHRS3, DKK1, F3, FHL1, FN1, GBP4, GNG11, H2AX, H2BC26, H3C15, HMGA2, HNMT, ICAM1, IL1B, KPNA2, LAMA4, MMP14, NRP1, NSD2, PDK1, PLAT, PLAU, PLOD2, PRIM2, PRNP, PTGS2, RDH10, RRM2, SCARB1, SLC29A1, SOD2, TIMP3, TNFRSF10B, TYMS, VCAN, WNT5A
Column: 12014_2020_9279_MOESM1_ESM.xls-P4N24_vs_P10N24-Gene_name

Genes (33): ABCA1, ACTB, AKR1C1, APOB, C3, CASP10, CCNB1, CD9, CDC20, CLU, COL12A1, DKK1, FOSL1, FST, GAB2, HGF, HSPA1B, IQGAP2, ITGA6, JUN, MGLL, MME, NEGR1, PLIN2, PTGS2, RRM2, SERPINB2, SLC27A1, SMURF2, SULT1E1, SYNPO, TPM1, UBE2C
Column: 12014_2020_9279_MOESM1_ESM.xls-P4N48_vs_P4C48-Gene_name

Genes (76): ABCA1, ABCA8, ABCC4, ACOX2, ACTB, AGA, AKR1B1, ALDH1A3, ALDH6A1, AMD1, ANTXR2, APP, C3, CACNA2D1, CD63, CDC20, CKS1B, COL1A1, COL7A1, CTSA, CTSB, CXCL1, CXCL6, DES, DHFR, DKK1, DNMT1, GNG2, GNS, GSTM3, H2AX, H3C15, HGF, HMGA2, HNMT, ICAM1, IKBKB, IL1B, ITGA1, ITGA2, JUN, LAMA4, LAMP1, LAMP2, LTBP1, MANBA, MARCKS, MCM6, MMP2, NAMPT, NCAM1, NFYA, NNMT, NT5E, P4HA1, PEX11B, PITX2, PKIA, PLAT, PLIN2, PLPP3, POLE3, PRCP, PRNP, PSAP, PTGS2, QPRT, SCARB2, SLC29A1, SOD2, SORT1, TPP1, TXNRD2, TYMS, VCAN, WNT5A
Column: 12014_2020_9279_MOESM1_ESM.xls-P4N48_vs_P10N48-Gene_name

Genes (14): ANTXR2, CCNA2, CCNB1, CXCL1, DCN, H3C15, HMOX1, HSPA1B, LAMC2, LUM, PLAU, RRM2, TNFAIP3, UPP1
Column: 12014_2020_9279_MOESM1_ESM.xls-P4C24_vs_P10C48-Gene_name

Genes (75): AKR1B1, AMD1, BIRC5, BNIP3, BUB1B, CACNA2D1, CCNA2, CCNB1, CD63, CDC20, CDK2, CGAS, CHEK1, COL12A1, COL1A1, COL1A2, COL3A1, COL5A1, COL5A2, COL7A1, DCN, DES, DKK1, DNMT1, FANCI, FOSL1, FST, GSTM3, H3C15, H4C1, HMGA2, HMMR, HSPA1B, ICAM1, ID1, IL1B, IRS1, JUN, KIF23, KPNA2, KSR1, LAMA4, LAMP1, LUM, ME1, MME, MMP2, MPI, NFYA, NRP1, NSD2, P4HA1, PDCD4, PLIN2, PLK1, PLOD2, PRIM1, PRIM2, RRM2, SKP2, SLC29A1, SMURF2, THBS2, TIMP3, TK2, TNFAIP3, TNFRSF12A, TOP2A, TYMS, UBE2C, UBE2S, UBE2T, UCK2, VCAN, WNT5A
Column: 12014_2020_9279_MOESM1_ESM.xls-P4C24_vs_P10C24-Gene_name

Genes (210): ABCA1, ABCB1, ABCC4, ACO1, ACOT1, ACOX2, ACOX3, ACP2, ACTG1, AK4, AK5, AKR1A1, AKR1B1, ALDH1A1, ALDH1A3, ALDH1L1, ALDH1L2, ARSA, ARSB, ASAH1, ASNS, ASS1, BDH2, BIRC5, BPGM, BUB1B, C3, CACNA2D1, CADM1, CALR, CARNMT1, CAV2, CCNA2, CCNB1, CD63, CD9, CDC20, CDK1, CDK2, CHEK1, CNTNAP1, COL11A1, COL12A1, COL18A1, COL1A1, COL1A2, COL3A1, COL5A1, COL5A2, COL6A1, COL7A1, CRAT, CROT, CTH, CTSA, CTSB, CTSD, CTSL, CXCL1, CXCL6, CYB5R3, DCTPP1, DECR2, DES, DHCR24, DHCR7, DHFR, DHRS3, DNASE2, DPP4, DUT, ECH1, ERCC2, F3, FABP4, FANCD2, FANCI, FDFT1, FEN1, FLT1, FTH1, G6PD, GAA, GBA1, GFPT2, GGH, GJA1, GLA, GLB1, GLG1, GLUL, GNS, GPX7, GSTM1, GSTM2, GSTM3, GSTM4, H6PD, HEXA, HEXB, HMGCL, HMMR, HMOX1, HSP90B1, HSPA1B, ICAM1, IGF1R, ITGA1, ITGA11, ITGA6, ITGAV, ITGB5, JUN, LAMB2, LAMP1, LAMP2, LIG1, LRP1, MAD2L1, MAN2B2, MANBA, MCM2, MCM3, MCM4, MCM5, MCM6, MCM7, ME1, MET, MGST1, MLH1, MME, MMP2, MNAT1, MPI, MSH2, MSH6, MTR, NAGA, NAMPT, NEGR1, NNMT, ORC2, PC, PCK2, PCNA, PEX11B, PGK2, PGM1, PHGDH, PLIN2, PLK1, POLA2, POLD1, POLD3, POLE3, PRDX5, PRIM1, PRIM2, PSAP, PSAT1, PSME1, PSME3, PSPH, PTGS2, PYCR1, QPRT, RB1, RBKS, RBX1, RFC3, RFC4, RFC5, RNASEH1, RPA1, RPA2, RRM1, RRM2, SCARB2, SCD, SCP2, SDC4, SGCD, SKP2, SLC33A1, SLC34A3, SLC38A2, SLC8A1, SMPD1, SOD2, SORT1, SPTLC2, TFPI, THBS2, TK1, TK2, TNC, TNFRSF10A, TNFRSF10B, TNFRSF12A, TOP2A, TPM1, TPP1, TTK, TYMP, TYMS, UAP1, UBE2T, UCK2, VCAN
Column: 12014_2020_9279_MOESM1_ESM.xls-P4C48_vs_P10C48-Gene_name

Genes (39): ANTXR2, AURKA, BCL3, BIRC5, BUB1B, CCN2, CCNA2, CCNB1, CCND1, CDC20, DKK1, F3, FOSL1, FST, GNG11, HMOX1, ICAM1, IL1B, INHBA, JUN, NFYA, NRP1, PDCD1LG2, PLAU, PLIN2, PLK1, PTGS2, RRM2, SCD, SEMA7A, SERPINB2, SERPINE1, SMAD3, SMURF2, TIMP3, TK1, TNFRSF12A, TOP2A, UBE2C
Column: 12014_2020_9279_MOESM1_ESM.xls-P10N24_vs_P10N48-Gene_name

Genes (38): APP, AURKA, CCN2, CCND1, CROT, DKK1, ENPP1, F3, FN1, FOSL1, FST, GNG11, HSPA1B, ICAM1, IL1B, INHBA, LAMA4, NOTCH1, NRP1, PHYH, PLAU, PTGS2, RBX1, RNF5, RRM2, SDC4, SEMA3C, SEMA7A, SERPINB1, SERPINE1, SMAD3, SMURF2, SOD2, TIMP3, TNFRSF10A, TNFRSF12A, TPM1, UBE2C
Column: 12014_2020_9279_MOESM1_ESM.xls-P10N24_vs_P10C24-Gene_name

Genes (37): BUB1B, C3, CAV2, CDK1, CHEK1, CKS1B, COL12A1, COL1A1, COL1A2, COL3A1, COL5A1, COL5A2, CROT, DCN, DPP4, HMMR, HMOX1, ITGA11, KIF23, LIG1, MCM6, MET, NRP1, NSD2, PDCD1LG2, POLA2, POLE3, PRIM1, RB1, RRM2, SDC4, SLC34A3, SMURF2, SOD2, TK1, TNFRSF10A, TTK
Column: 12014_2020_9279_MOESM1_ESM.xls-P10N48_vs_P10C48-Gene_name

Genes (73): AK5, ALDH1L1, ALDH1L2, ALDH6A1, BUB1B, CADM1, CD9, CDC20, CDK1, CHEK1, CKS1B, COL11A1, COL12A1, COL1A1, COL1A2, COL3A1, COL5A1, COL5A2, DCN, DHFR, DNMT1, DPP4, ENPP1, F3, FANCD2, FANCI, FN1, FST, H3C15, H4C1, HMMR, ITGA1, ITGA11, ITGA6, LIG1, LRP1, MCEE, MCM3, MCM6, MCM7, MGLL, MME, MMP2, NSD2, PCK2, PLAT, PLAU, PLK1, POLA2, POLE3, PRIM1, PRIM2, PTGS2, RB1, RBX1, RFC5, RPL13, RPL19, RPL29, RPL34, RPL35, RPL37, RPL6, RRM2, SLC29A1, SMURF2, THBS2, TK1, TNC, TPM1, TTK, UBE2T, VCAN
Column: 12014_2020_9279_MOESM1_ESM.xls-P10C24_vs_P10C48-Gene_name

Genes (14): ANLN, ANTXR2, CTHRC1, FHL1, KIF23, P3H3, PLAU, PLK1, PTGS2, RACGAP1, SEMA7A, SMTN, TFPI2, UBE2C
Column: 12014_2020_Article_9279.nxml--Proteins
Caption: binding, protein kinase activity, immune process, cell growth and division. As shown in Table **3**  Comparison of the quantification results between TMT and PRM of the 14 candidate different expression proteinsPRMP3H3SMTNCTHRC1SEMA7APTGS2ANLNANTXR2TFPI2FHL1KIF23RACGAP1PLK1PLAUUBE2C

Paper: PMC7247169
